Paper: PMC5693237
Gene lists read by software from the paper's tables and supplementary files (Rummagene). Names were converted to human gene symbols, whatever the organism studied; row order is not kept.

Column: v1.xml-Table_1-Symbol
Genes (53): CBLN4, FOXA2, MYB, CTXN3, MYOC, LMO1, CRYM, CDH9, CFAP47, DMRTA2, C1QL1, SLC18A3, ARX, ANKFN1, MARCHF10, DNAH5, CA8, VSIG8, DYDC2, DDC, PTH2, CFAP300, TH, FOXD2, SAXO4, DIRAS3, NKX6-1, FOXA1, IQGAP2, CCDC60, CHRNA2, LRRC23, GPC3, DNAH12, TPD52L1, SLC17A8, AKAP14, TBXT, TK1, OSBPL3, NAALADL1, AK9, KCNB2, EBF3, SLC6A3, CALCB, AGR3, KRT18, TWIST1, ASAH2, TRHDE, TLL1, SNRPD2

Column: v1.xml-Table_2-Symbol
Genes (318): RPL35A, ITGAV, LRRC71, CX3CR1, DUSP19, SLC5A8, TSPO2, OR10Q1, RPL24, INSYN2B, UNC5C, ELSPBP1, COX6B2, NDUFA1, KLHL11, SIGLEC12, DPF3, CDKL5, OR8B8, CD28, PLXNA4, APPBP2, SLC9A7, EXPH5, PSD3, TMEM45B, RFX3, WEE2, PLCXD2, RPL19, LCLAT1, SCD, KDM5A, SLC38A2, SLC5A7, SLC26A2, C3orf70, CSRNP3, OR6X1, SUMO2, BTBD9, OR10G2, FNIP1, SLC26A3, TAS2R1, TIPARP, DSG4, RYR1, DPP8, MDM4, LRRC8C, GRINA, PRR14L, NPIPA1, PPP3R2, LMF1, CXCL10, COMMD9, SLC9C1, TTC39B, LHFPL7, PIWIL2, TLR3, SERPINA10, GRIN2B, HOXC4, ZNF280B, SNTB2, CCL20, RAB27B, CAV1, REP15, OVGP1, ADH1A, DBNL, IL1B, CCR4, PIWIL3, CBL, SESN3, GTSF1, IL2RA, ATP5MG, CLRN1, CATSPER3, AANAT, FABP12, CYP7B1, ADGRL3, LECT2, SDHAF4, DRAM1, SMOC2, PPP1R16B, NRCAM, SPMIP5, STX17, RPL23A, YDJC, MRPL18, LAMP3, USF3, OR4M1, DEFB121, PCP2, SIRPD, WNT4, ALG10, LTB4R2, HIPK3, ADGRG7, LONRF2, GABRB2, ZNF483, GALNT8, CLN8, MCHR2, SDHC, EIF2AK2, ELK4, NT5DC3, CLEC9A, GIMAP2, CYP3A43, PCDHB1, DOK2, IRF2BP2, RPL41, MGAT4A, FAM76A, TCP11, ADAT2, HMX1, SNX27, OR7D4, ZDHHC21, LY6G6C, PANK3, B4GALT1, ZFP14, NIBAN3, CXCL8, OR1M1, TMA7, GCNT3, DTX3L, LRFN3, DENND5B, CXCL1, ADD3, OR1F1, MYCT1, CTU1, CXCR2, CAMK1D, RPS27A, PPARA, CLDN8, SNRPD2, FLG2, TRPC4, RC3H1, VBP1, CD5L, RPLP1, CCR1, ZBED6, LCN8, CEACAM5, MPV17L, ZBED4, ATP2B4, IRF6, CTLA4, SERF2, ELAPOR1, PAPOLB, NAA11, RPL17, LCN15, ZNF593, TMEM156, CNOT6, ATP5MF, MTTP, USP6, TAOK1, SSMEM1, THSD7B, ILDR1, SCGB1D2, NRIP1, GPR160, DEFA5, CCL23, DDX6, C1QTNF9, ADIG, DMD, CMTM4, HMGN2, RPL10L, HTR1F, SFRP4, AR, CLDN16, LIN7C, ITGA1, FAT1, OR4D5, CFAP107, NPSR1, LILRA4, CFAP161, CD84, SLC2A4, RPL31, PTGER2, NDUFV2, AQP4, RPL12, MGAT4B, TTLL7, GMFB, MAGT1, GUCY1A2, ZMAT3, RPL21, TTR, PGAP1, SLC19A3, RAB11FIP4, RPL34, NSL1, CACNA1E, TNFRSF8, TLR6, ACTB, UTS2, KAT7, CLCN6, APLNR, TAAR6, ACR, SLC35F1, RPL36A, ZNF529, LDHAL6B, RAB22A, LDHB, IL7, OR5L1, TRAPPC3L, HBQ1, SNX30, RAG2, H4C5, GLRA1, MEOX2, POU1F1, PDE10A, HEATR9, SLC1A2, RPL37, B3GALT5, TMEM170B, MAPK13, PTGFR, PTPN20, CYP3A5, TMEM220, ATXN1, RPS2, HBM, RALGPS2, SLC24A2, INSM2, FMN1, NUP155, TNFRSF9, MAP1LC3B2, ZNF460, SLC4A4, SLC5A3, C21orf91, SLC6A2, CALHM6, MS4A15, RPL36, KBTBD13, TLR10, SERINC5, RNF152, TERB1, MUC6, SLPI, XIAP, ENPP6, THSD7A, SPA17, DEFB119, TNFSF15, MIB1, PRR30, EXOC6B, KSR2, SPAG17, UQCRH, PDCD1LG2, MYC, CCDC68, KRT23, SAMD8, OBP2A, TMPPE, NFAT5, KIAA1958, SLC22A8
